Source: Rummagene, which extracts columns of genes from supplementary tables. Genes are given as human symbols even where the study used another organism, and not in the table's order.

Genes (705): ABAT, ABCD1, ABCD3, ACOT9, ACSL1, ACSS2, ACTC1, ACTG1, ADGRA3, ADGRG4, AFF2, AGBL4, AIFM1, AKAP6, AKR1C1, ALDH2, ALG13, ALS2CL, AMER1, AMIGO1, AMOT, AMT, ANO6, ANOS1, ANTXR2, AP1S2, APEX2, APOL2, APOO, APOOL, ARAF, ARAP1, ARHGAP4, ARHGEF6, ARHGEF9, ARMCX2, ARMCX3, ARMCX4, ARMCX5, ARMCX6, ARRDC4, ASCC3, ASMTL, ASS1, ATG4A, ATOSA, ATP11C, ATP1A1, ATP1B1, ATP2B3, ATP6AP1, ATP6AP2, ATP7A, ATP8B3, ATP9B, ATRNL1, ATRX, B3GALNT1, B4GALT2, BCAS4, BEND7, BEX1, BEX3, BEX4, BEX5, BLOC1S6, BRCC3, BTBD17, BUB3, C11orf71, C1GALT1C1, C1QL3, CA5B, CACHD1, CADM1, CALB1, CALB2, CALCA, CALHM5, CAMKV, CASK, CBR1, CBX2, CBX8, CCDC120, CCDC160, CCDC22, CCDC3, CCDC85A, CCDC88B, CCNQ, CD99L2, CDC25B, CDC42BPA, CDH20, CDHR3, CDK16, CDKL5, CHGA, CHIC1, CHM, CHN2, CHODL, CHRDL1, CHST1, CHSY3, CILK1, CITED1, CLCN4, CLCN5, CLU, CMBL, CMC4, CNKSR2, COL22A1, COX7B, CPNE2, CPNE5, CPNE8, CPT1A, CPZ, CRB2, CSAG2, CSAG3, CSTF2, CTNNA2, CTPS2, CX3CL1, CXorf38, CYP7B1, CYTL1, DACH2, DCAF12L2, DCX, DDC, DDIT4, DDX3X, DENND11, DERL1, DGKK, DHRS4L2, DHX40, DIAPH2, DIS3L, DKC1, DLG3, DMRTC1B, DMXL1, DNAH10, DNAJB6, DNAJC3, DNASE1L1, DOCK11, DRC11, DRP2, DYNLT3, DYRK4, EBP, EDA, EFCAB13, EFL1, EFNB1, EGFL6, EGFLAM, EHHADH, EIF1AX, EIF2AK4, EIF2S3, EIF4E3, ELK1, ELOVL2, EMD, ENOX2, ENTREP1, EOLA1, EOLA2, ERICH3, EXOC4, EXOC6, EYA1, F2R, F8, FABP6, FABP7, FAM120C, FAM133A, FAM13B, FAM156A, FAM156B, FAM199X, FAM20A, FAM241A, FAM3A, FAM50A, FBXO17, FGD1, FGD3, FGF13, FIBCD1, FKBP5, FLNA, FMO5, FMR1, FOCAD, FRK, FRMPD1, FRMPD3, FRMPD4, FSTL4, FTSJ1, FUNDC1, FUNDC2, G0S2, G6PD, GAB1, GABRA3, GALNT2, GAS7, GCLM, GDI1, GEMIN8, GK, GLI1, GLP1R, GLRA2, GNL3L, GNPNAT1, GPC5, GPKOW, GPM6B, GPR149, GPR173, GPRASP1, GPRASP3, GRIA3, GRIPAP1, GSTM2, GTF3A, GYG2, H6PD, HCCS, HDAC6, HDAC8, HDX, HEPH, HMGB3, HNRNPH2, HOPX, HOXB6, HPCAL4, HPRT1, HPS1, HSFX1, HSP90B1, HTATSF1, HTD2, HTR2C, HTR3A, HUWE1, IDH3G, IDS, IGBP1, IGSF1, IKBKG, IL12A, IL13RA1, IL17D, INSIG1, IQSEC2, ITGB1, JADE3, JMJD6, KANTR, KCND1, KCNH4, KCNJ12, KCNMB2, KCNN3, KDELR1, KDM3B, KDM5C, KIAA0319, KIAA1328, KIF14, KLF10, KLF8, KLHDC8A, KLHL13, KLHL15, KLHL4, KLHL5, KMT2C, KRABD4, L1CAM, LAMP2, LANCL3, LAPTM4A, LAS1L, LASP1NB, LGALS14, LGI4, LGR4, LIFR, LIMD1, LIMS2, LPCAT1, LRBA, LRCH2, LRRC37A3, LRRC55, LYPLA1, MAGEA2, MAGEA2B, MAGED1, MAGED2, MAGED4B, MAGEL2, MAGIX, MAP3K13, MAP7D2, MAPKAP1, MAVS, MBTPS2, MCTP1, MCTS1, MDGA1, ME1, MECP2, MED14, MEI4, MID1, MID1IP1, MID2, MIMS2, MMRN2, MMS22L, MORC4, MORF4L2, MOSPD1, MOSPD2, MPP1, MRPS6, MSN, MT-ND2, MTHFD2L, MTMR1, MTMR8, MXRA5, MYO5B, NAA10, NACC2, NADK2, NBDY, NDUFA1, NEDD4, NENF, NEUROD4, NGFR, NHS, NHSL2, NIPA1, NIPAL2, NIPSNAP3A, NIPSNAP3B, NKAP, NLGN3, NLGN4X, NLRX1, NMNAT3, NNAT, NONO, NSDHL, NUDT10, NUDT11, OCRL, OFD1, OGA, OGT, OPHN1, OR2L13, OR2M3, OR4F17, OTUD5, PABIR2, PABPC1L2A, PABPC5, PAK3, PAX7, PCDH19, PCDHA10, PCDHA2, PCDHB15, PCDHB3, PCDHGA1, PCDHGA11, PCDHGA2, PCDHGB4, PCDHGB5, PCSK1N, PCYT1B, PDCD4, PDHA1, PDIA4, PDK3, PDZD4, PEAK1, PEG3, PELO, PGK1, PGM1, PGRMC1, PHF6, PHKA1, PHLPP1, PIGN, PIK3R3, PIM2, PINK1, PIR, PJA1, PKIB, PLCB2, PLOD1, PLXNA3, PLXNB3, PLXNC1, PNCK, PNMA3, PNMA5, PNPLA4, POGLUT3, PORCN, POU2F1, POU2F2, PPM1E, PPP1R1A, PPP1R3F, PPP2R3A, PRAF2, PRDX1, PRDX4, PRKACB, PRRG3, PSMD10, PTCHD1, PTER, PTGFR, PTGS2, PTPRZ1, PWWP3B, QPCT, RAB33A, RAB39B, RAB3B, RAB40A, RAB9B, RADX, RAI14, RAI2, RALGAPA2, RAP2C, RASEF, RASSF3, RASSF4, RBBP7, RBM24, RBM3, RBM41, RBMX, RBMX2, RBP4, RCBTB1, REPS2, RESF1, RET, RGS2, RGS6, RGS8, RHEB, RHOA, RILPL1, RLIM, RNASEL, RNF112, RNF128, RNF145, RNF182, RP2, RPGR, RPL10, RPL39, RPS24, RPS4X, RPS4Y1, RPS6KA3, RPS6KA6, RPSA2, RRAGB, RTL5, RTL9, RTP5, RXRA, RYR1, S100A13, S100A4, SAP30L, SATL1, SCARA3, SCD5, SCML1, SCML2, SCOC, SCUBE3, SDCBP, SDSL, SEC14L2, SELENON, SEMA3E, SEPTIN6, SFT2D2, SH3BGRL, SH3KBP1, SHISAL1, SHROOM2, SIX1, SIX4, SLC10A3, SLC12A2, SLC16A14, SLC16A2, SLC17A7, SLC1A6, SLC25A14, SLC25A43, SLC25A5, SLC25A53, SLC25A6, SLC35A2, SLC35F5, SLC5A3, SLC6A7, SLC6A8, SLC7A14, SLC7A3, SLC7A4, SLC9A6, SLC9A7, SLCO1A2, SLITRK3, SLITRK4, SMARCA1, SMIM10, SMIM10L2A, SMIM10L2B, SMO, SMS, SNX12, SNX7, SOX13, SPATA13, SPIN2B, SPIN3, SPINK5, SPON1, SPRY3, SSTR2, STAG1, STAG2, STAT6, STEEP1, STIM1, STK26, STRA6, SYAP1, SYN1, SYNPO2, SYP, SYT9, SYTL5, TAB3, TACR1, TAF9B, TAFAZZIN, TBC1D1, TBC1D25, TBC1D5, TBC1D8B, TCEAL1, TCEAL2, TCEAL3, TCEAL4, TCEAL5, TCEAL8, TCEAL9, TCEANC, TCP10L, TENM1, TFE3, THOC2, TIGD7, TIMM17B, TMEFF2, TMEM121, TMEM125, TMEM163, TMEM164, TMEM167A, TMEM185A, TMEM255A, TMEM275, TMEM35A, TMEM47, TMEM63B, TMEM64, TMLHE, TMSB15A, TMSB15B, TMSB4X, TOX2, TP53I3, TP53INP1, TRAPPC2, TRIM21, TRIM27, TRIM61, TRMT2B, TRO, TRPV2, TSC22D3, TSGA10IP, TSPAN14, TSPAN33, TSPAN7, TSPYL2, TSR2, TXLNG, TXNIP, UBA1, UBE2A, UBE2Q2, UBE2T, UBE3C, UBL4A, UNKL, UPF3B, UPRT, USP11, USP46, USP9X, UTP14A, UXT, VAMP7, VANGL1, VCF2, VSIG4, WDR13, WDR44, WDR45, WDR72, WDTC1, WFDC1, WFS1, WNK3, XCL1, XDH, XIAP, XK, XPOT, YIPF6, ZBED1, ZBTB33, ZC3H12B, ZC4H2, ZCCHC12, ZCCHC18, ZDHHC15, ZDHHC2, ZDHHC9, ZFHX3, ZFP82, ZIC3, ZMAT1, ZMPSTE24, ZMYM3, ZNF185, ZNF224, ZNF229, ZNF280C, ZNF300, ZNF398, ZNF41, ZNF467, ZNF471, ZNF649, ZNF667, ZNF674, ZNF681, ZNF710, ZNF711, ZNF717, ZNF75D, ZNF765, ZNF835, ZNF839, ZNRF2
Column: mmc6.xlsx-d28_K01_vs_WT_down-gene_symbol
Caption: that were commonly dysregulated in both KO1 and KO2 compared to WT (Figure 7A, **Table S5**)  Table S5. List of day 28 DEGs with raw, TPM counts, fold change, and statistics, related to Figure 7, S10

Genes (479): ABLIM1, ACAD8, ACHE, ACLY, ADAMTS18, ADAP1, ADCY1, ADORA1, AGPAT4, AGRN, AHCYL1, AK1, ALDH7A1, ALDOC, AMOTL2, ANKFY1, ANP32A, ANXA2, AP1G1, AP3D1, APBA1, APBB3, APC2, APLP2, APOL6, ARG2, ARHGDIG, ARHGEF12, ARHGEF2, ARID1A, ARID5A, ARID5B, ARPIN-AP3S2, ASGR1, ATF6B, ATP6V0C, ATXN7L1, AUTS2, AZU1, B3GAT1, BAG6, BAIAP2L2, BARHL2, BAZ2B, BBLN, BCKDHA, BCL11A, BCL2L1, BCL6, BCLAF1, BCOR, BLTP2, BMERB1, BMP8A, BNC2, BOK, BRF1, BRINP1, BSN, C12orf57, C1QTNF4, C21orf91, C2CD4C, CA11, CACNA2D3, CADM2, CBLN2, CBS, CDH13, CDH8, CDKN1B, CHAC1, CHAT, CHD3, CHD5, CHL1, CHMP2A, CHRM2, CHRM3, CHRM4, CHRNA4, CHRNB2, CHST2, CIRBP, CKB, CLASP2, CLDN6, CLMP, CLSTN2, CLTC, CNN2, CNTN1, CNTN4, COG4, COL2A1, COX7A1, COXFA4L2, CPE, CPEB1, CPXM1, CRACR2B, CREB5, CSDC2, CSDE1, CSKMT, CTTNBP2NL, CYGB, DCBLD2, DDAH2, DDX19B, DDX25, DDX41, DGCR2, DIDO1, DIP2C, DIRAS2, DIXDC1, DNAJB5, DNMT3A, DOCK4, DPF2, DPYSL5, DRAXIN, DTNA, DTNBP1, DTX3, DUSP10, EBF1, ECI1, EEF1A1, EEF1A2, EEF2, EIF2AK3, EIF3A, EIF3C, EIF3L, EIF4E2, EIF4G1, ELMOD1, ENHO, ENO2, ENO3, ENSA, EPHA4, EPHA8, EPS8L1, ESRRB, ESRRG, EYS, EZR, F11R, FAM168A, FAM20C, FAM53C, FAM78B, FASN, FAT1, FAT3, FAXC, FBXO2, FBXO21, FBXO42, FEZ1, FGF10, FGF5, FILIP1, FILIP1L, FNDC10, FNDC9, FOXD1, FOXN3, FOXRED1, FRMD4B, FRY, FYRD1, GAB2, GABRA2, GABRA5, GLCCI1, GLRA3, GNG3, GNG4, GPC2, GPI, GPM6A, GPRIN3, GPX1, GPX3, GREB1, GREM2, GRIK1, GRIP1, GTF3C1, GTPBP2, H3-3B, HDAC5, HECTD4, HEG1, HELZ2, HERC1, HES4, HES6, HIPK2, HM13, HRH3, HRK, HS3ST2, HTR7, ICAM5, ID2, ID3, IER2, IGDCC4, IGSF9B, IKZF2, IL11, IL31RA, IPO9, IRX1, IRX2, ISYNA1, JAM3, JPT1, KATNB1, KCTD16, KDM5B, KHDRBS3, KIF1B, KIF26B, KIRREL3, KLC1, KMO, KNOP1, LDHA, LGI2, LHFPL6, LHX4, LHX9, LIMCH1, LIMD2, LINGO2, LIX1, LMO3, LMO4, LOC102724023, LOXL1, LRRC14, LRRC26, LRRC75B, LRRTM1, LRRTM3, LYPLA2, MAF, MAML3, MAP2, MAP4K4, MAPK3, MATK, MCAM, MGAT5, MKRN1, MOAP1, MPP2, MRFAP1, MRPL16, MSH6, MTUS1, MYL6, MYO1C, MZT2A, NAB2, NAXD, NCBP3, NCDN, NCOR1, NDUFA9, NEDD4L, NELL2, NES, NFATC1, NFE2L1, NFIB, NHERF2, NIPAL3, NKAIN4, NOP53, NOS1, NOVA1, NR2F2, NREP, NSG1, NSG2, NT5DC2, NTM, NTNG2, NUP153, NWD2, NXPH1, OGDHL, OPCML, OXCT1, PAF1, PAICS, PALM2AKAP2, PAPPA, PCDH9, PCDHA12, PCDHA4, PCDHGB6, PCM1, PCNX2, PCOLCE, PDE4A, PDXK, PEG10, PELI2, PGD, PHACTR3, PHF21B, PHOX2A, PIANP, PIAS1, PIGQ, PIK3R1, PIRT, PITPNM3, PLEKHB2, PODXL2, POU4F1, PPFIA3, PPFIBP1, PPP2R5B, PRKG1, PRLHR, PRPF19, PRPF6, PRPH, PRR36, PRSS12, PSD3, PSMC3, PSMC5, PSPC1, PTPRT, QSER1, R3HDM1, RAB11FIP4, RAB30, RARB, RASGRF1, RBBP4, RBM4, RBMS1, RCOR2, RDH13, RELN, RERE, RHOC, RHPN2, RIMBP2, RING1, RNASEH2C, RNF152, RNF212, RNF44, RPL15, RPL28, RPS10-NUDT3, RPS4Y1, RUVBL2, RXRG, SAFB2, SALL2, SAMD11, SAMD4A, SARM1, SARS1, SBK1, SCAMP3, SCD, SCN3B, SDK2, SEC63, SEMA3A, SEMA3C, SERINC2, SEZ6L2, SH2D3C, SHC3, SHISA5, SHMT2, SHOX2, SIGIRR, SLC18A3, SLC35E2B, SLIT3, SMARCA4, SMIM29, SMN2, SNX22, SORL1, SPCS2, SPEN, SPHK2, SPINT2, SPOCK1, SPOCK2, SPRED3, SREBF2, SSRP1, ST3GAL1, ST3GAL6, ST6GALNAC5, ST8SIA1, STAT3, STMN4, STUB1, STX1B, SYNGR3, SYT17, SYT2, SYT6, TARS1, TBC1D9, TCF7L2, THSD7B, THYN1, TMEM130, TMEM132B, TMEM200C, TMEM59L, TMOD1, TMX4, TNS1, TOR1B, TP53BP1, TRAPPC14, TRIM41, TRIOBP, TRPS1, TSHZ1, TSPAN5, TSTD1, TTC9B, UBAP2, UBE2E3, UBR4, UBXN1, UQCRC1, USF1, USP22, USP49, USP54, VAMP2, VKORC1, VPS26B, VWA1, VWA5A, WARS1, WBP1L, WDR86, WRNIP1, XPC, YBX1, YLPM1, YPEL4, ZC3HAV1, ZFHX2, ZFTA, ZKSCAN1, ZMIZ1, ZNF229, ZNF385D, ZNF439, ZNF580, ZNF646, ZNF668, ZNF740, ZZEF1
Column: mmc6.xlsx-d28_K02_vs_WT_up-ENSEMBL_id; mmc6.xlsx-d28_K02_vs_WT_up-gene_symbol
Caption: that were commonly dysregulated in both KO1 and KO2 compared to WT (Figure 7A, **Table S5**)  Table S5. List of day 28 DEGs with raw, TPM counts, fold change, and statistics, related to Figure 7, S10

Genes (1123): ABAT, ABCA5, ABCB7, ABCD1, ABCD3, ABCF2-H2BK1, ABHD18, ABHD2, ACER3, ACOT9, ACSL1, ACSS2, ACTB, ACTC1, ACTG1, ADAMTS12, ADGRG2, ADGRG4, AEN, AFF2, AGBL4, AGMAT, AHSA1, AIFM1, AK5, AKAP6, AKR1C1, AKR1C2, ALG10B, ALKAL2, ALS2CL, AMER1, AMIGO2, AMOT, AMPD3, ANAPC16, ANGPT1, ANKRD18B, ANKRD35, ANKRD36B, ANKRD6, ANO6, ANOS1, ANTXR2, ANXA1, ANXA3, AP1S2, APAF1, APCDD1, APEX2, APOL2, APOO, APOOL, ARAF, ARF4, ARHGAP21, ARHGAP4, ARHGEF6, ARHGEF9, ARL2BP, ARL8B, ARLN, ARMCX2, ARMCX3, ARMCX4, ARMCX5, ARMCX5-GPRASP2, ARMCX6, ARRDC4, ARSD, ASIC4, ASMTL, ATF7, ATG14, ATG4A, ATP11C, ATP1A1, ATP1B1, ATP2B2, ATP2B3, ATP2B4, ATP6AP1, ATP6AP2, ATP7A, ATP8B3, ATP9B, ATRNL1, ATRX, B3GALNT1, B3GNT2, BAIAP2L1, BCAP31, BCO2, BEND7, BEX1, BEX3, BEX4, BEX5, BKGD, BLOC1S6, BMP6, BMP7, BPNT2, BRCC3, BRMS1L, BTBD17, BUB3, C1GALT1C1, C1QL3, C1orf226, C22orf42, C2CD2L, C2orf72, CA5B, CACHD1, CADM1, CALB1, CALB2, CALHM5, CALM1, CALM2, CAMK2N1, CAMKK1, CAMKV, CAP2, CASK, CBR1, CCDC120, CCDC160, CCDC22, CCDC3, CCDC85A, CCN2, CCNC, CCND2, CCNG2, CCNI, CCNQ, CD164, CD99, CD99L2, CDC20, CDH2, CDHR3, CDK16, CDKL2, CDKL5, CDR2, CENPF, CENPI, CENPP, CENPVL1, CENPVL2, CEP15, CEP44, CEP63, CFAP221, CHD1L, CHGA, CHIC1, CHM, CHRDL1, CHRNA2, CHST1, CHST15, CHSY3, CITED1, CLCN4, CLCN5, CLPP, CLPTM1L, CLU, CLUL1, CMBL, CMC4, CNIH1, CNKSR2, CNOT9, CNTNAP5, COL11A1, COL22A1, COLGALT1, COPRS, COX7B, CPNE2, CPNE5, CPNE8, CPT1A, CRB2, CRELD2, CSAG3, CSTF2, CTHRC1, CTNNA2, CTPS2, CUL1, CWF19L1, CX3CL1, CXorf38, CYP1B1, CYRIA, DAB2, DACH2, DCAF12L2, DCAKD, DCX, DDC, DDIT4, DDX3X, DEGS1, DENND11, DGKK, DHFR, DHRS4L2, DHX38, DIAPH2, DKC1, DKK2, DLG3, DMXL1, DNAH10, DNAH14, DNAJB1, DNAJB6, DNAJC15, DNAJC16, DNAJC25, DNAJC3, DNASE1L1, DOCK11, DOCK9, DPF3, DPH3, DRC11, DRP2, DSTN, DTD2, DTWD1, DUT, DYNC2H1, DYNLT3, EBP, ECHDC1, ECHDC2, EDA, EDA2R, EDN3, EFHD2, EFL1, EFNB1, EGFL6, EGFLAM, EHBP1L1, EHD2, EHHADH, EIF1AX, EIF2AK2, EIF2AK4, EIF2S3, EIF4E3, EIF4EBP2, ELK1, ELOVL2, ELOVL4, EMD, ENPP2, ENTREP1, EOLA1, EOLA2, EPB41L5, EPDR1, EPHA2, ERCC6L, ERICH3, ERMP1, ERO1A, ERP44, ESYT2, EXOC6, EXOC6B, EXOSC9, EYA1, F2R, F8, FABP6, FABP7, FAH, FAM120C, FAM133A, FAM13B, FAM156A, FAM156B, FAM199X, FAM20A, FAM20B, FAM241A, FAM3A, FAM47E-STBD1, FAM50A, FBLN2, FBN2, FBXL20, FBXO17, FBXO27, FERRY3, FEZ2, FGD1, FGD3, FGF13, FHAD1, FITM2, FLNA, FMO5, FMR1, FOCAD, FOXJ1, FOXO1, FOXP4, FREM2, FRK, FRMD6, FRMPD3, FRMPD4, FSIP2, FSTL1, FSTL4, FTSJ1, FUNDC1, FUNDC2, G6PD, GABBR2, GABRA3, GALNT11, GALNT2, GAS1, GAS7, GCK, GCLM, GDF6, GDF7, GDI1, GDNF, GEMIN8, GFY, GINM1, GK, GLP1R, GLRA1, GLRA2, GLRX2, GMPS, GNA11, GNAS, GNG12, GNL3L, GNPTAB, GNS, GOLT1A, GOLT1B, GPALPP1, GPC3, GPHRA, GPKOW, GPM6B, GPR149, GPR173, GPR78, GPRASP1, GPRASP3, GPX8, GRIA3, GRIP2, GRIPAP1, GSTM2, GTF3A, GTF3C3, GYG2, H6PD, HACE1, HBEGF, HCCS, HDAC6, HDAC8, HDX, HEPH, HMGB3, HNRNPH2, HOMER2, HOPX, HOXB3, HOXB4, HOXB6, HPCAL4, HPRT1, HPS1, HS6ST2, HSBP1L1, HSF2, HSFX2, HSP90B1, HSPA14, HSPD1, HSPH1, HTATSF1, HTD2, HUWE1, IDH3G, IDS, IER3IP1, IFNGR2, IGBP1, IGSF1, IGSF21, IGSF9, IKBKG, IL13RA1, IL17D, IMMP1L, INCENP, INPP5F, INSIG1, INSM2, INTS6L, IQCB1, IQSEC2, IRX3, ITGA6, ITGA7, ITGB1, ITIH3, JADE3, JMJD6, KANTR, KCNA1, KCNC4, KCND1, KCNH4, KCNIP1, KCNMB2, KCNN1, KCNN3, KCNS1, KCTD20, KCTD3, KDELR1, KDELR2, KDM3A, KDM5C, KDM6A, KIAA0319, KIAA1328, KIF11, KIF14, KIF17, KIF27, KIF2C, KIF4A, KLF10, KLF13, KLF6, KLF8, KLHL13, KLHL15, KLHL4, KLHL5, KPNA4, KRABD4, L1CAM, LAMB2, LAMP2, LANCL3, LAPTM4A, LARP1B, LARS2, LAS1L, LASP1NB, LDLRAD3, LEPR, LETMD1, LGI4, LGR4, LHFPL2, LIFR, LIMD1, LIMS2, LLPH, LMBR1, LMBRD2, LMOD1, LMX1A, LNP1, LPAR1, LPCAT1, LPL, LRBA, LRCH2, LRRC55, LRRC8C, LRTM2, LYPD6, LYPLA1, MAGEA2, MAGEA2B, MAGED1, MAGED2, MAGED4, MAGED4B, MAGEL2, MAGIX, MANBA, MAP3K13, MAP3K6, MAP7D2, MAVS, MBOAT2, MBTPS2, MCTP1, MCTS1, MCU, MDGA1, ME1, ME2, MECP2, MED14, MEGF6, MEST, MGAT4A, MID1, MID1IP1, MID2, MIMS2, MISO1, MKI67, MLEC, MMRN2, MOCS2, MORC4, MORF4L2, MOSPD1, MOSPD2, MPC2, MPP1, MPZL1, MRPS6, MSN, MTERF2, MTHFD2L, MTMR1, MTMR10, MTMR8, MTURN, MYL12A, MYO10, MYO5C, MZT1, NAA10, NACC2, NAE1, NBDY, NBPF14, NCALD, NCKAP1, NDUFA1, NEB, NECAB1, NECTIN3, NEDD4, NEGR1, NEK1, NEK9, NENF, NEO1, NETO2, NEUROD4, NGEF, NGFR, NHS, NHSL2, NIPA1, NIPAL2, NIPSNAP3A, NIPSNAP3B, NKAP, NKAPD1, NKD1, NLGN3, NLGN4X, NMNAT3, NNAT, NOM1, NONO, NOS3, NOTCH2, NPC1, NPR3, NR2F1, NRAS, NRIP3, NRN1, NSDHL, NT5DC3, NTS, NUBPL, NUCB2, NUDT10, NUDT11, OCRL, OFD1, OGA, OGT, OLFM1, OPHN1, OR2L13, OR4F17, OSTC, OTUD5, P2RY1, PABIR2, PABPC1L2A, PABPC5, PAK3, PAPPA2, PARP15, PAXIP1, PCDH11X, PCDH19, PCDHA10, PCDHA2, PCDHA6, PCDHB15, PCDHGA1, PCDHGA11, PCDHGA2, PCDHGA8, PCDHGB4, PCDHGB5, PCGF5, PCSK1N, PCYT1B, PDCD4, PDE2A, PDE3B, PDGFRB, PDHA1, PDIA4, PDK3, PDS5A, PDZD2, PDZD4, PEAK1, PEG3, PELO, PGF, PGK1, PGM1, PGM3, PGRMC1, PHF6, PHKA1, PHKA2, PHLPP1, PHOSPHO2, PIGN, PIGX, PIK3CB, PIM1, PIM2, PINK1, PIP4K2A, PIR, PJA1, PKDCC, PKIB, PLAAT1, PLAGL1, PLCB2, PLEKHA5, PLPPR1, PLPPR5, PLS3, PLSCR1, PLXNA3, PLXNB3, PLXNC1, PNCK, PNMA3, PNMA5, PNPLA4, POC1B-GALNT4, POGLUT3, POMGNT1, PORCN, POSTN, POU2F1, POU6F2, PPARG, PPM1E, PPM1H, PPP1R17, PPP1R1A, PPP1R3E, PPP1R3F, PPP2R3A, PRAF2, PRDM16, PRDM8, PRDX1, PRDX4, PRELID3B, PREX1, PRKAA2, PRKACB, PRKCE, PRKCI, PRKRA, PRNP, PRRG3, PRRT4, PRRX1, PSMD1, PSMD10, PSMD11, PTCHD1, PTDSS1, PTEN, PTER, PTGER2, PTGES3, PTGFR, PTGS2, PTP4A2, PTPRH, PTPRN2, PTPRR, PTPRZ1, PUM2, PURG, PUS7L, PWWP3B, PWWP4, QPCT, R3HDM2, RAB11FIP2, RAB11FIP5, RAB32, RAB33A, RAB39B, RAB3B, RAB3D, RAB40A, RAB9B, RADX, RAI14, RAI2, RALB, RALGAPA2, RAP2C, RASA1, RASEF, RASSF3, RASSF4, RBBP7, RBFOX1, RBM10, RBM24, RBM3, RBM41, RBMX, RBMX2, RBP4, REL, REPS2, RESF1, RET, RFC3, RFC5, RFX5, RGP1, RGS2, RGS6, RGS7, RHEB, RILPL1, RIMKLA, RLIG1, RNASEL, RNF128, RNF145, RNF6, ROR2, RP2, RPH3A, RPL10, RPL36A, RPL39, RPS24, RPS4X, RPS6KA3, RPS6KA5, RPS6KA6, RPS6KC1, RRAGB, RTL5, RTL8A, RTL9, RTP5, RUNDC3B, RYR1, S100A13, S100A4, SAMHD1, SAP30L, SAT1, SCAF11, SCARA3, SCD5, SCG5, SCML1, SCML2, SCUBE3, SDCBP, SDSL, SEC11C, SEC14L2, SEL1L3, SELENON, SEMA5B, SEPTIN6, SERINC5, SERPINB6, SERTM1, SETD3, SFRP1, SGPP2, SH3BGRL, SH3BP4, SH3D19, SH3GL3, SH3KBP1, SHISAL1, SHROOM2, SIAH2, SIAH3, SIRAL2, SIX1, SIX4, SKIC2, SLC10A3, SLC12A2, SLC16A2, SLC17A7, SLC1A6, SLC25A13, SLC25A14, SLC25A40, SLC25A43, SLC25A44, SLC25A46, SLC25A5, SLC25A53, SLC25A6, SLC26A8, SLC30A1, SLC31A1, SLC35A2, SLC35A4, SLC35F5, SLC35G2, SLC44A2, SLC5A3, SLC6A7, SLC6A8, SLC7A14, SLC7A3, SLC7A4, SLC9A6, SLC9A7, SLCO1A2, SLITRK3, SLITRK4, SMARCA1, SMARCB1, SMC1A, SMIM10, SMIM10L2A, SMIM10L2B, SMKR1, SMO, SMS, SNX12, SNX3, SNX7, SOAT1, SOWAHC, SOX13, SP140L, SPAG16, SPARC, SPATA13, SPATS2L, SPIN2B, SPIN3, SPOCK3, SPON1, SPRY3, SPTSSA, SRL, SSTR2, ST3GAL4, ST8SIA3, STAG2, STAR, STAT6, STEAP3, STEEP1, STIM1, STK17A, STK24, STK26, STOX1, STRA6, SURF4, SVIL, SYAP1, SYDE2, SYN1, SYNPO2, SYP, SYT9, SYTL5, TAB3, TACR1, TAF9B, TAFAZZIN, TATDN2, TBC1D1, TBC1D16, TBC1D25, TBC1D5, TBC1D8B, TCEAL1, TCEAL2, TCEAL3, TCEAL4, TCEAL8, TCEAL9, TCEANC, TCP10L, TENM1, TEX2, TFE3, TGFA, TGFBR3, THAP10, THOC2, THUMPD2, TIGD7, TIMM17B, TLL1, TLX1, TLX3, TMCC3, TMEFF2, TMEM106B, TMEM121, TMEM123, TMEM140, TMEM150C, TMEM161B, TMEM164, TMEM185A, TMEM187, TMEM192, TMEM255A, TMEM275, TMEM35A, TMEM45A, TMEM47, TMEM50A, TMEM50B, TMEM51, TMEM64, TMEM98, TMLHE, TMOD3, TMSB15A, TMSB15B, TMSB15C, TMSB4X, TMTC1, TNC, TNFAIP2, TOMM34, TOP2A, TOX2, TP53BP2, TP53I11, TP53INP1, TPM1, TPP2, TPST2, TPX2, TRABD2B, TRAPPC2, TRAPPC8, TRIM21, TRIM27, TRMT2B, TRNP1, TRO, TRPV2, TSC22D3, TSEN54, TSGA10IP, TSPAN13, TSPAN14, TSPAN6, TSPAN7, TSPAN9, TSPYL2, TSR2, TTN, TTR, TUSC3, TVP23A, TXLNG, TXN, TXNIP, TXNL4B, UBA1, UBE2A, UBE2D1, UBE2E2, UBE2T, UBE3C, UBL4A, UBR7, UFM1, UNKL, UPF3B, UPRT, UQCRB, URI1, USP11, USP16, USP25, USP46, USP9X, UTP14A, UTP18, UXT, VAMP7, VBP1, VCF2, VPS13A, VPS36, VSTM2A, VWC2, WASHC4, WDR13, WDR44, WDR45, WDR49, WDR70, WDTC1, WFDC1, WFS1, WLS, WNK3, WWC3, WWP1, XAF1, XDH, XIAP, XK, XPOT, YAP1, YIPF6, ZBBX, ZBED1, ZBTB33, ZC3H12B, ZC4H2, ZCCHC12, ZCCHC2, ZCRB1, ZDHHC15, ZDHHC20, ZDHHC9, ZFAND1, ZFP3, ZFP69, ZFP82, ZFX, ZMAT1, ZMPSTE24, ZMYM3, ZNF224, ZNF254, ZNF280C, ZNF300, ZNF350, ZNF41, ZNF449, ZNF467, ZNF506, ZNF558, ZNF583, ZNF587, ZNF658, ZNF674, ZNF681, ZNF703, ZNF711, ZNF717, ZNF736, ZNF75D, ZNF765, ZNF770, ZNF835, ZNF839, ZNF883, ZNRF2
Column: mmc6.xlsx-d28_K02_vs_WT_down-ENSEMBL_id
Caption: that were commonly dysregulated in both KO1 and KO2 compared to WT (Figure 7A, **Table S5**)  Table S5. List of day 28 DEGs with raw, TPM counts, fold change, and statistics, related to Figure 7, S10

Genes (1125): ABAT, ABCA5, ABCB7, ABCD1, ABCD3, ABCF2-H2BK1, ABHD18, ABHD2, ACER3, ACOT9, ACSL1, ACSS2, ACTB, ACTC1, ACTG1, ADAMTS12, ADGRG2, ADGRG4, AEN, AFF2, AGBL4, AGMAT, AHSA1, AIFM1, AK5, AKAP6, AKR1C1, AKR1C2, ALG10B, ALKAL2, ALS2CL, AMER1, AMIGO2, AMOT, AMPD3, ANAPC16, ANGPT1, ANKRD18B, ANKRD35, ANKRD36B, ANKRD6, ANO6, ANOS1, ANTXR2, ANXA1, ANXA3, AP1S2, APAF1, APCDD1, APEX2, APOL2, APOO, APOOL, ARAF, ARF4, ARHGAP21, ARHGAP4, ARHGEF6, ARHGEF9, ARL2BP, ARL8B, ARLN, ARMCX2, ARMCX3, ARMCX4, ARMCX5, ARMCX6, ARRDC4, ARSD, ASIC4, ASMTL, ATF7, ATG14, ATG4A, ATP11C, ATP1A1, ATP1B1, ATP2B2, ATP2B3, ATP2B4, ATP6AP1, ATP6AP2, ATP7A, ATP8B3, ATP9B, ATRNL1, ATRX, B3GALNT1, B3GNT2, BAIAP2L1, BCAP31, BCO2, BEND7, BEX1, BEX3, BEX4, BEX5, BKGD, BLOC1S6, BMP6, BMP7, BPNT2, BRCC3, BRMS1L, BTBD17, BUB3, C1GALT1C1, C1QL3, C1orf226, C22orf42, C2CD2L, C2orf72, CA5B, CACHD1, CADM1, CALB1, CALB2, CALHM5, CALM1, CALM2, CAMK2N1, CAMKK1, CAMKV, CAP2, CASK, CBR1, CCDC120, CCDC160, CCDC22, CCDC3, CCDC85A, CCN2, CCNC, CCND2, CCNG2, CCNI, CCNQ, CD164, CD99, CD99L2, CDC20, CDH2, CDHR3, CDK16, CDKL2, CDKL5, CDR2, CENPF, CENPI, CENPP, CENPVL1, CENPVL2, CEP15, CEP44, CEP63, CFAP221, CHD1L, CHGA, CHIC1, CHM, CHRDL1, CHRNA2, CHST1, CHST15, CHSY3, CITED1, CLCN4, CLCN5, CLPP, CLPTM1L, CLU, CLUL1, CMBL, CMC4, CNIH1, CNKSR2, CNOT9, CNTNAP5, COL11A1, COL22A1, COLGALT1, COPRS, COX7B, CPNE2, CPNE5, CPNE8, CPT1A, CRB2, CRELD2, CSAG3, CSTF2, CTHRC1, CTNNA2, CTPS2, CUL1, CWF19L1, CX3CL1, CXorf38, CYP1B1, CYRIA, DAB2, DACH2, DCAF12L2, DCAKD, DCX, DDC, DDIT4, DDX3X, DEGS1, DENND11, DGKK, DHFR, DHRS4L2, DHX38, DIAPH2, DKC1, DKK2, DLG3, DMXL1, DNAH10, DNAH14, DNAJB1, DNAJB6, DNAJC15, DNAJC16, DNAJC25, DNAJC3, DNASE1L1, DOCK11, DOCK9, DPF3, DPH3, DRC11, DRP2, DSTN, DTD2, DTWD1, DUT, DYNC2H1, DYNLT3, EBP, ECHDC1, ECHDC2, EDA, EDA2R, EDN3, EFHD2, EFL1, EFNB1, EGFL6, EGFLAM, EHBP1L1, EHD2, EHHADH, EIF1AX, EIF2AK2, EIF2AK4, EIF2S3, EIF4E3, EIF4EBP2, ELK1, ELOVL2, ELOVL4, EMD, ENPP2, ENTREP1, EOLA1, EOLA2, EPB41L5, EPDR1, EPHA2, ERCC6L, ERICH3, ERMP1, ERO1A, ERP44, ESYT2, EXOC6, EXOC6B, EXOSC9, EYA1, F2R, F8, FABP6, FABP7, FAH, FAM120C, FAM133A, FAM13B, FAM156A, FAM156B, FAM199X, FAM20A, FAM20B, FAM241A, FAM3A, FAM47E-STBD1, FAM50A, FBLN2, FBN2, FBXL20, FBXO17, FBXO27, FERRY3, FEZ2, FGD1, FGD3, FGF13, FHAD1, FITM2, FLNA, FMO5, FMR1, FOCAD, FOXJ1, FOXO1, FOXP4, FREM2, FRK, FRMD6, FRMPD3, FRMPD4, FSIP2, FSTL1, FSTL4, FTSJ1, FUNDC1, FUNDC2, G6PD, GABBR2, GABRA3, GALNT11, GALNT2, GAS1, GAS7, GCK, GCLM, GDF6, GDF7, GDI1, GDNF, GEMIN8, GFY, GINM1, GK, GLP1R, GLRA1, GLRA2, GLRX2, GMPS, GNA11, GNAS, GNG12, GNL3L, GNPTAB, GNS, GOLT1A, GOLT1B, GPALPP1, GPC3, GPHRA, GPKOW, GPM6B, GPR149, GPR173, GPR78, GPRASP1, GPRASP3, GPX8, GRIA3, GRIP2, GRIPAP1, GSTM2, GTF3A, GTF3C3, GYG2, H6PD, HACE1, HBEGF, HCCS, HDAC6, HDAC8, HDX, HEPH, HMGB3, HNRNPH2, HOMER2, HOPX, HOXB3, HOXB4, HOXB6, HPCAL4, HPRT1, HPS1, HS6ST2, HSBP1L1, HSF2, HSFX2, HSP90B1, HSPA14, HSPD1, HSPH1, HTATSF1, HTD2, HUWE1, IDH3G, IDS, IER3IP1, IFNGR2, IGBP1, IGSF1, IGSF21, IGSF9, IKBKG, IL13RA1, IL17D, IMMP1L, INCENP, INPP5F, INSIG1, INSM2, INTS6L, IQCB1, IQSEC2, IRX3, ITGA6, ITGA7, ITGB1, ITIH3, JADE3, JMJD6, KANTR, KCNA1, KCNC4, KCND1, KCNH4, KCNIP1, KCNMB2, KCNN1, KCNN3, KCNS1, KCTD20, KCTD3, KDELR1, KDELR2, KDM3A, KDM5C, KDM6A, KIAA0319, KIAA1328, KIF11, KIF14, KIF17, KIF27, KIF2C, KIF4A, KLF10, KLF13, KLF6, KLF8, KLHL13, KLHL15, KLHL4, KLHL5, KPNA4, KRABD4, L1CAM, LAMB2, LAMP2, LANCL3, LAPTM4A, LARP1B, LARS2, LAS1L, LASP1NB, LDLRAD3, LEPR, LETMD1, LGI4, LGR4, LHFPL2, LIFR, LIMD1, LIMS2, LLPH, LMBR1, LMBRD2, LMOD1, LMX1A, LNP1, LPAR1, LPCAT1, LPL, LRBA, LRCH2, LRRC55, LRRC8C, LRTM2, LYPD6, LYPLA1, MAGEA2, MAGEA2B, MAGED1, MAGED2, MAGED4, MAGED4B, MAGEL2, MAGIX, MANBA, MAP3K13, MAP3K6, MAP7D2, MAVS, MBOAT2, MBTPS2, MCTP1, MCTS1, MCU, MDGA1, ME1, ME2, MECP2, MED14, MEGF6, MEST, MGAT4A, MID1, MID1IP1, MID2, MIMS2, MISO1, MKI67, MLEC, MMRN2, MOCS2, MORC4, MORF4L2, MOSPD1, MOSPD2, MPC2, MPP1, MPZL1, MRPS6, MSANTD3-TMEFF1, MSN, MT-ND2, MT-ND3, MTERF2, MTHFD2L, MTMR1, MTMR10, MTMR8, MTURN, MYL12A, MYO10, MYO5C, MZT1, NAA10, NACC2, NAE1, NBDY, NBPF14, NCALD, NCKAP1, NDUFA1, NEB, NECAB1, NECTIN3, NEDD4, NEGR1, NEK1, NEK9, NENF, NEO1, NETO2, NEUROD4, NGEF, NGFR, NHS, NHSL2, NIPA1, NIPAL2, NIPSNAP3A, NIPSNAP3B, NKAP, NKAPD1, NKD1, NLGN3, NLGN4X, NMNAT3, NNAT, NOM1, NONO, NOS3, NOTCH2, NPC1, NPR3, NR2F1, NRAS, NRIP3, NRN1, NSDHL, NT5DC3, NTS, NUBPL, NUCB2, NUDT10, NUDT11, OCRL, OFD1, OGA, OGT, OLFM1, OPHN1, OR2L13, OR4F17, OSTC, OTUD5, P2RY1, PABIR2, PABPC1L2A, PABPC5, PAK3, PAPPA2, PARP15, PAXIP1, PCDH11X, PCDH19, PCDHA10, PCDHA2, PCDHA6, PCDHB15, PCDHGA1, PCDHGA11, PCDHGA2, PCDHGA8, PCDHGB4, PCDHGB5, PCGF5, PCSK1N, PCYT1B, PDCD4, PDE2A, PDE3B, PDGFRB, PDHA1, PDIA4, PDK3, PDS5A, PDZD2, PDZD4, PEAK1, PEG3, PELO, PGF, PGK1, PGM1, PGM3, PGRMC1, PHF6, PHKA1, PHKA2, PHLPP1, PHOSPHO2, PIGN, PIGX, PIK3CB, PIM1, PIM2, PINK1, PIP4K2A, PIR, PJA1, PKDCC, PKIB, PLAAT1, PLAGL1, PLCB2, PLEKHA5, PLPPR1, PLPPR5, PLS3, PLSCR1, PLXNA3, PLXNB3, PLXNC1, PNCK, PNMA3, PNMA5, PNPLA4, POC1B-GALNT4, POGLUT3, POMGNT1, PORCN, POSTN, POU2F1, POU6F2, PPARG, PPM1E, PPM1H, PPP1R17, PPP1R1A, PPP1R3E, PPP1R3F, PPP2R3A, PRAF2, PRDM16, PRDM8, PRDX1, PRDX4, PRELID3B, PREX1, PRKAA2, PRKACB, PRKCE, PRKCI, PRKRA, PRNP, PRRG3, PRRT4, PRRX1, PSMD1, PSMD10, PSMD11, PTCHD1, PTDSS1, PTEN, PTER, PTGER2, PTGES3, PTGFR, PTGS2, PTP4A2, PTPRH, PTPRN2, PTPRR, PTPRZ1, PUM2, PURG, PUS7L, PWWP3B, PWWP4, QPCT, R3HDM2, RAB11FIP2, RAB11FIP5, RAB32, RAB33A, RAB39B, RAB3B, RAB3D, RAB40A, RAB9B, RADX, RAI14, RAI2, RALB, RALGAPA2, RAP2C, RASA1, RASEF, RASSF3, RASSF4, RBBP7, RBFOX1, RBM10, RBM24, RBM3, RBM41, RBMX, RBMX2, RBP4, REL, REPS2, RESF1, RET, RFC3, RFC5, RFX5, RGP1, RGS2, RGS6, RGS7, RHEB, RILPL1, RIMKLA, RLIG1, RNASEL, RNF128, RNF145, RNF6, ROR2, RP2, RPH3A, RPL10, RPL36A, RPL39, RPS24, RPS4X, RPS6KA3, RPS6KA5, RPS6KA6, RPS6KC1, RRAGB, RTL5, RTL8A, RTL9, RTP5, RUNDC3B, RYR1, S100A13, S100A4, SAMHD1, SAP30L, SAT1, SCAF11, SCARA3, SCD5, SCG5, SCML1, SCML2, SCUBE3, SDCBP, SDSL, SEC11C, SEC14L2, SEL1L3, SELENON, SEMA5B, SEPTIN6, SERINC5, SERPINB6, SERTM1, SETD3, SFRP1, SGPP2, SH3BGRL, SH3BP4, SH3D19, SH3GL3, SH3KBP1, SHISAL1, SHROOM2, SIAH2, SIAH3, SIRAL2, SIX1, SIX4, SKIC2, SLC10A3, SLC12A2, SLC16A2, SLC17A7, SLC1A6, SLC25A13, SLC25A14, SLC25A40, SLC25A43, SLC25A44, SLC25A46, SLC25A5, SLC25A53, SLC25A6, SLC26A8, SLC30A1, SLC31A1, SLC35A2, SLC35A4, SLC35F5, SLC35G2, SLC44A2, SLC5A3, SLC6A7, SLC6A8, SLC7A14, SLC7A3, SLC7A4, SLC9A6, SLC9A7, SLCO1A2, SLITRK3, SLITRK4, SMARCA1, SMARCB1, SMC1A, SMIM10, SMIM10L2A, SMIM10L2B, SMKR1, SMO, SMS, SNX12, SNX3, SNX7, SOAT1, SOWAHC, SOX13, SP140L, SPAG16, SPARC, SPATA13, SPATS2L, SPIN2B, SPIN3, SPOCK3, SPON1, SPRY3, SPTSSA, SRL, SSTR2, ST3GAL4, ST8SIA3, STAG2, STAR, STAT6, STEAP3, STEEP1, STIM1, STK17A, STK24, STK26, STOX1, STRA6, SURF4, SVIL, SYAP1, SYDE2, SYN1, SYNPO2, SYP, SYT9, SYTL5, TAB3, TACR1, TAF9B, TAFAZZIN, TATDN2, TBC1D1, TBC1D16, TBC1D25, TBC1D5, TBC1D8B, TCEAL1, TCEAL2, TCEAL3, TCEAL4, TCEAL8, TCEAL9, TCEANC, TCP10L, TENM1, TEX2, TFE3, TGFA, TGFBR3, THAP10, THOC2, THUMPD2, TIGD7, TIMM17B, TLL1, TLX1, TLX3, TMCC3, TMEFF2, TMEM106B, TMEM121, TMEM123, TMEM140, TMEM150C, TMEM161B, TMEM164, TMEM185A, TMEM187, TMEM192, TMEM255A, TMEM275, TMEM35A, TMEM45A, TMEM47, TMEM50A, TMEM50B, TMEM51, TMEM64, TMEM98, TMLHE, TMOD3, TMSB15A, TMSB15B, TMSB4X, TMTC1, TNC, TNFAIP2, TOMM34, TOP2A, TOX2, TP53BP2, TP53I11, TP53INP1, TPM1, TPP2, TPST2, TPX2, TRABD2B, TRAPPC2, TRAPPC8, TRIM21, TRIM27, TRMT2B, TRNP1, TRO, TRPV2, TSC22D3, TSEN54, TSGA10IP, TSPAN13, TSPAN14, TSPAN6, TSPAN7, TSPAN9, TSPYL2, TSR2, TTN, TTR, TUSC3, TVP23A, TXLNG, TXN, TXNIP, TXNL4B, UBA1, UBE2A, UBE2D1, UBE2E2, UBE2T, UBE3C, UBL4A, UBR7, UFM1, UNKL, UPF3B, UPRT, UQCRB, URI1, USP11, USP16, USP25, USP46, USP9X, UTP14A, UTP18, UXT, VAMP7, VBP1, VCF2, VPS13A, VPS36, VSTM2A, VWC2, WASHC4, WDR13, WDR44, WDR45, WDR49, WDR70, WDTC1, WFDC1, WFS1, WLS, WNK3, WWC3, WWP1, XAF1, XDH, XIAP, XK, XPOT, YAP1, YIPF6, ZBBX, ZBED1, ZBTB33, ZC3H12B, ZC4H2, ZCCHC12, ZCCHC2, ZCRB1, ZDHHC15, ZDHHC20, ZDHHC9, ZFAND1, ZFP3, ZFP69, ZFP82, ZFX, ZMAT1, ZMPSTE24, ZMYM3, ZNF117, ZNF224, ZNF254, ZNF280C, ZNF300, ZNF350, ZNF41, ZNF449, ZNF467, ZNF506, ZNF558, ZNF583, ZNF587, ZNF658, ZNF674, ZNF681, ZNF703, ZNF711, ZNF717, ZNF736, ZNF75D, ZNF765, ZNF770, ZNF835, ZNF839, ZNF883, ZNRF2
Column: mmc6.xlsx-d28_K02_vs_WT_down-gene_symbol
Caption: that were commonly dysregulated in both KO1 and KO2 compared to WT (Figure 7A, **Table S5**)  Table S5. List of day 28 DEGs with raw, TPM counts, fold change, and statistics, related to Figure 7, S10

Genes (32): AMT, ATRX, CFAP65, CLCN4, CSAG2, CYREN, DOCK11, HCN1, HDX, HSPA1B, HTATSF1, HTR2C, KDM3B, KMT2C, LASP1NB, LHX9, LOC102724023, LONRF2, MAGEA2, NONO, PCDHA2, PDCD4, RELN, RPAP1, RPS4Y1, UBA1, ZNF229, ZNF300, ZNF439, ZNF471, ZNF667, ZNF710
Column: mmc6.xlsx-d28_K02_vs_K01_up-ENSEMBL_id
Caption: that were commonly dysregulated in both KO1 and KO2 compared to WT (Figure 7A, **Table S5**)  Table S5. List of day 28 DEGs with raw, TPM counts, fold change, and statistics, related to Figure 7, S10

Genes (33): AMT, ATRX, CFAP65, CLCN4, CSAG2, CYREN, DOCK11, HCN1, HDX, HSPA1B, HTATSF1, HTR2C, KDM3B, KMT2C, LASP1NB, LHX9, LOC102724023, LONRF2, MAGEA2, MICOS10-NBL1, NONO, PCDHA2, PDCD4, RELN, RPAP1, RPS4Y1, UBA1, ZNF229, ZNF300, ZNF439, ZNF471, ZNF667, ZNF710
Column: mmc6.xlsx-d28_K02_vs_K01_up-gene_symbol
Caption: that were commonly dysregulated in both KO1 and KO2 compared to WT (Figure 7A, **Table S5**)  Table S5. List of day 28 DEGs with raw, TPM counts, fold change, and statistics, related to Figure 7, S10

Genes (31): ALDOC, APOLD1, C3orf80, CLMP, CORO7, FAM24B, GPAT2, IGSF3, LLPH, LMBRD2, MATN4, NTAN1, PCDHA6, PIWIL2, PLK5, PRRX1, PTGR1, PTK7, RNF212, SHISA9, TAC1, TACC1, THUMPD2, TSPAN9, TTN, UQCRB, ZDHHC20, ZFP3, ZNF254, ZNF558, ZNF736
Column: mmc6.xlsx-d28_K02_vs_K01_down-ENSEMBL_id; mmc6.xlsx-d28_K02_vs_K01_down-gene_symbol
Caption: that were commonly dysregulated in both KO1 and KO2 compared to WT (Figure 7A, **Table S5**)  Table S5. List of day 28 DEGs with raw, TPM counts, fold change, and statistics, related to Figure 7, S10

Paper: PMC9574418 (part 3 of 4)
